Paper: PMC8528870
Source: Rummagene, which extracts columns of genes from supplementary tables. Genes are given as human symbols even where the study used another organism, and not in the table's order.

Column: 41419_2021_4265_MOESM11_ESM.docx-0-Gene
Caption: Total RNA was extracted from NSCLC cells using RNAiso Plus kits (9**1**)  Supplementary table 1
Genes (9): ABCG2, CCND1, CD44, GAPDH, GOLPH3, KLF4, NANOG, SNAI1, TWIST1
